Paper: PMC7005177
Source: Rummagene, which extracts columns of genes from supplementary tables. Genes are given as human symbols even where the study used another organism, and not in the table's order.

Column: 41408_2020_282_MOESM3_ESM.xlsx-Supp_Table_2-Unnamed_2
Caption: have not previously been characterized in the context of hematologic cancer. Our data revealed RASSF**2**  Supplementary Table 2
Genes (60): ALPK3, ANXA2, AP1M1, BPTF, CAPRIN1, CDCA2, CEP131, CEP170, CNBP, DOCK2, DVL2, EHBP1, EIF4B, EIF4G3, EIF5A, EPB41L2, FAF2, FKBP4, GIGYF2, GPATCH4, H1-10, KIF21A, MAP4, METTL2B, MLLT10, MTDH, NACA, NAP1L4, NIFK, NOL8, NSFL1C, NUDC, NUP153, NUP214, PCM1, PDLIM1, PPM1G, PPP1CC, PTMA, PYM1, RANBP3, RASSF2, RIF1, RPAP3, RPS23, RRS1, SEC61B, SEH1L, SERPINB1, SLU7, STK3, STK4, STMN1, STMN2, TAGLN2, TIMM50, TRIM28, YARS1, YWHAG, YWHAQ
